Paper: PMC10307885
Gene lists read by software from the paper's tables and supplementary files (Rummagene). Names were converted to human gene symbols, whatever the organism studied; row order is not kept.

Column: 41416_2023_2279_MOESM1_ESM.docx-0-Tumor_Suppressor
Caption: cancer (CRC); high-grade serous ovarian cancer (HGSOC) further designated as those with or without CCNE**1**  Supplemental Material to SRA737 Manuscript
Genes (8): CDKN1A, CDKN2B, CDKN2C, RB1, CDKN1B, CDKN2A, TP53, STK11

Column: 41416_2023_2279_MOESM1_ESM.docx-0-DNA_Damage_Repair
Caption: cancer (CRC); high-grade serous ovarian cancer (HGSOC) further designated as those with or without CCNE**1**  Supplemental Material to SRA737 Manuscript
Genes (10): BLM, ATM, BRCA1, CHEK2, ARID1A, FANCA, BRCA2, FANCC, CDK12, FANCD2

Column: 41416_2023_2279_MOESM1_ESM.docx-0-DNA_Damage_Repair_1
Caption: cancer (CRC); high-grade serous ovarian cancer (HGSOC) further designated as those with or without CCNE**1**  Supplemental Material to SRA737 Manuscript
Genes (10): FANCL, FANCF, FANCG, MSH6, FANCI, MSH2, MLH1, MRE11, FANCE, FANCM

Column: 41416_2023_2279_MOESM1_ESM.docx-0-DNA_Damage_Repair_2
Caption: cancer (CRC); high-grade serous ovarian cancer (HGSOC) further designated as those with or without CCNE**1**  Supplemental Material to SRA737 Manuscript
Genes (10): RAD51C, RAD51D, RAD52, PALB2, RAD51, PMS2, RAD50, POLD1, POLE, RAD51B

Column: 41416_2023_2279_MOESM1_ESM.docx-0-DNA_Damage_Repair_3
Caption: cancer (CRC); high-grade serous ovarian cancer (HGSOC) further designated as those with or without CCNE**1**  Supplemental Material to SRA737 Manuscript
Genes (7): SETD2, TP53BP1, RAD54L, SMARCA4, RPA1, XRCC2, XRCC3

Column: 41416_2023_2279_MOESM1_ESM.docx-0-Oncogenic_Driver
Caption: cancer (CRC); high-grade serous ovarian cancer (HGSOC) further designated as those with or without CCNE**1**  Supplemental Material to SRA737 Manuscript
Genes (7): HRAS, PIK3CA, NRAS, MYC, KRAS, PRKN, MYCN
